Paper: PMC7426021
Source: Rummagene, which extracts columns of genes from supplementary tables. Genes are given as human symbols even where the study used another organism, and not in the table's order.

Column: v1.xml-Table_1-Related_Gene
Genes (18): COL4A1, SH3TC1, HAAO, XYLB, COL3A1, PMF1, APOE, TRIM47, CSN3, HLA-DPB1, ACE, TRIM65, SH3PXD2A, PMF1-BGLAP, HTRA1, EFEMP1, COL4A2, MTHFR
